Paper: PMC12671516
Gene lists read by software from the paper's tables and supplementary files (Rummagene). Names were converted to human gene symbols, whatever the organism studied; row order is not kept.

Column: v1.xml-Table_2-Gene
Genes (15): ALPG, CHGA, CTSV, GRIA2, HPGD, LCN2, LEFTY1, LIMS3, MUC5B, NUS1, PAX9, SCGB1D2, SERPINA1, UPK1B, VIL1
